Paper: PMC11302554
Gene lists read by software from the paper's tables and supplementary files (Rummagene). Names were converted to human gene symbols, whatever the organism studied; row order is not kept.

Column: ijmsv21p1915.nxml-Table_2-Gene
Genes (5): ERBB2, CTNNB1, HIF1A, HSP90AA1, STAT3

Column: ijmsv21p1915s1.pdf-8-Unnamed_0; ijmsv21p1915s1.pdf-9-Unnamed_0
Genes (12): STAT3, ERBB2, HIF1A, MAPK1, CDK4, MAPK8, CDK2, CASP8, AR, PTGS2, HSP90AA1, MDM2

Column: ijmsv21p1915s1.pdf-10-Unnamed_0; ijmsv21p1915s1.pdf-11-Unnamed_0
Genes (6): DNMT1, CDK1, STAT1, MCL1, MMP2, CHEK1
